Gene lists read by software from the paper's tables and supplementary files (Rummagene). Names were converted to human gene symbols, whatever the organism studied; row order is not kept.

Genes (21): ABCA1, ANGPTL3, ANGPTL4, APOA2, APOA4, APOB, APOC3, APOE, CETP, FADS1, GALNT2, HMGCR, HNF4A, LCAT, LDLR, LIPC, LIPG, LPL, PCSK9, PLTP, SCARB1
Column: keae192_supplementary_data.docx-0-Gene

Genes (25): ACP1, CCR5, CD40, CXCL12, ERAP1, ERAP2, IL19, IL33, IL6, IRF5, LNPEP, LTA, MSRA, MTHFR, NFKB1, NOS1, NOS1AP, NOS2, NOS3, PON1, SMAD3, TGFB1, TNF, TNFRSF11B, VDR
Column: keae192_supplementary_data.docx-1-Gene

Paper: PMC11781589
